Paper: PMC11947064
Source: Rummagene, which extracts columns of genes from supplementary tables. Genes are given as human symbols even where the study used another organism, and not in the table's order.

Column: 10495_2024_Article_2060.nxml-Table_2-Gene
Genes (14): MBL2, TRIM23, GAL3ST2, GAPDH, DENND2C, H4C15, GALNT4, TBC1D3F, ERV3-1, CCDC144A, PLCXD2, ANKRD36B, LYVE1, CD274
